Source: Rummagene, which extracts columns of genes from supplementary tables. Genes are given as human symbols even where the study used another organism, and not in the table's order.

Genes (6): PRDX1, PRDX2, PRDX3, PRDX4, PRDX5, PRDX6
Column: DataSheet_1.csv--PRDXs; fonc-12-798483.nxml--Outcome
Caption: In addition, the correlation between lncRNA and PRDXs was shown in Figure 5B and **Table S1**  The correlation of PRDXs and lncRNAs  Click here for additional data file

Paper: PMC8957933
